Paper: PMC4040217
Source: Rummagene, which extracts columns of genes from supplementary tables. Genes are given as human symbols even where the study used another organism, and not in the table's order.

Column: v319.xml-Table_2-Genesymbol
Genes (27): AHCTF1, ARK2N, BACE1, BUB1, CERS6, CLIC4, CSPP1, DHX9, HK2, ID2, IREB2, ITGB6, KITLG, KLRC4, MBNL1, MKLN1, NUCKS1, NUP188, PPIL4, SRSF11, TFRC, TRUB1, XAB2, ZFX, ZNF224, ZNF250, ZNF574
